Paper: PMC8310733
Gene lists read by software from the paper's tables and supplementary files (Rummagene). Names were converted to human gene symbols, whatever the organism studied; row order is not kept.

Column: mmc4.xlsx-S2_1-Unnamed_3
Caption: Multimedia component 4
Genes (7): IGLL1, TTR, SOD1, CEACAM5, CELA3A, AMY2A, SERPINB6

Column: mmc5.xlsx-3_1-Unnamed_2
Caption: Multimedia component 5
Genes (6): PLA2G2A, CTRC, CELA3A, TMPRSS15, MEP1A, ALPI

Column: mmc6.docx-0-Entry_name
Caption: Multimedia component 6
Genes (35): FCGBP, MUC5AC, TMPRSS15, MPO, ENPP7, DMBT1, NAALADL1, GP2, CDHR2, ACE, MUC2, PSAP, MUC6, LCN2, CTRC, OLFM4, CDH17, CLCA1, ALPI, CPO, JCHAIN, CEACAM5, AZU1, DPEP1, PIGR, ASAH2, SERPINA1, CELA3A, MGAM, CEACAM1, CELA3B, DPP4, LGALS3BP, CDHR5, MEP1A

Column: mmc6.docx-2-Gene
Caption: Multimedia component 6
Genes (10): FCGBP, GP2, CEACAM5, CUZD1, ENPP7, AMY1A, TMPRSS15, CELA3A, CELA3B, ANPEP
